Paper: PMC4303886
Gene lists read by software from the paper's tables and supplementary files (Rummagene). Names were converted to human gene symbols, whatever the organism studied; row order is not kept.

Column: oncoscience-01-0765-s002.xlsx-Transcription_Factors_Sites-Supp_Table_S2_Transcription_Factors_and_their_binding_sites_in_the_GPRC5A_vicinity_Part_1_of_2_--_Transcription_factors
Genes (48): FOXA2 BHLHE40 BRCA1 FOXA1 STAT3 FOSL2 MAFK ZNF263 RFX5 EGR1 JUND ELK1 EP300 SP2 NR3C1 ZKSCAN1 TFAP2A GATA2 E2F1 YY1 ELK4 ATF3 ETS1 E2F4 CTCF MYC TBP CREB1 JUN BCL3 MXI1 CEBPB TAF1 TFAP2C FOS GATA3 REST GTF2F1 NFYB SIN3A STAT1 E2F6 TCF7L2 GABPA MAX USF1 NFYA TCF12

Column: oncoscience-01-0765-s002.xlsx-Transcription_Factors_Sites-Unnamed_5
Genes (8): TAF1 BRCA1 TCF7L2 MYC E2F4 E2F1 EP300 E2F6
